Paper: PMC12534639 (part 2 of 2)
Source: Rummagene, which extracts columns of genes from supplementary tables. Genes are given as human symbols even where the study used another organism, and not in the table's order.

Column: 12672_2025_3614_MOESM3_ESM.xlsx-GSE81558_significant_DEG-Gene_Symbol
Genes (1799): ABCA5 ABCA8 ABCA9 ABCC1 ABCC2 ABCD3 ABCE1 ABCG2 ABHD2 ABHD3 ABHD5 ABI3BP ACAA2 ACACB ACADM ACADS ACADSB ACAT1 ACO2 ACOX1 ACSL6 ACTB ACTG2 ACVRL1 ADAM12 ADAM28 ADAMDEC1 ADAMTS1 ADAMTS4 ADAMTSL1 ADAMTSL3 ADCY9 ADGRB3 ADGRG1 ADGRG7 ADGRL2 ADGRL3 ADH1B ADH1C ADH5 ADH6 ADRB1 ADRM1 ADTRP AFF3 AGL AGT AGTR1 AHCY AHCYL2 AHNAK AHRR AJUBA AKAP19 AKAP5 AKIRIN1 AKR1B10 AKR1B15 AKR1C2 ALDH1A1 ALDH4A1 ALDH6A1 ALKAL2 AMN AMPD1 ANAPC1 ANGPT2 ANGPTL1 ANK2 ANK3 ANKH ANKRD10 ANKRD12 ANKRD22 ANKRD35 ANLN ANO5 ANO7 ANOS1 ANPEP ANTXR2 ANXA3 AOAH AOC1 AOC3 AP1S2 AP5M1 APOBEC1 APOBR APOC1 APOC2 APPBP2 APPL2 AQP8 AQP9 AREG ARFGAP1 ARG2 ARGLU1 ARHGAP15 ARHGAP28 ARHGAP44 ARHGEF26 ARHGEF37 ARHGEF39 ARHGEF9 ARID3A ARL14 ARLN ARMC10 ARMCX1 ARRDC4 ASAP1 ASAP3 ASB2 ASB5 ASB9 ASCL2 ASPM ASRGL1 ASXL1 ATAD2 ATIC ATOSA ATP11A ATP1A2 ATP23 ATP2A3 ATP2B1 ATP5F1A ATP6V0D1 ATP6V1C2 ATP6V1F ATP6V1G2 ATP8A1 ATP8B1 AUNIP AURKA AVL9 AXIN2 AZGP1 B3GNT6 B3GNT7 BAIAP2L1 BAMBI BANK1 BBC3 BCAR3 BCAS1 BCHE BCL2 BCL2L1 BCL2L15 BDH1 BEND5 BEST2 BEST4 BEX1 BEX2 BEX4 BGN BHLHE41 BIRC5 BLM BLTP3B BMAL2 BMP2 BMP3 BMP4 BMP5 BMP7 BMP8A BNIP5 BOP1 BORA BRIX1 BTC BTNL3 BTNL8 BUB1 BUB1B BYSL C11orf86 C12orf57 C1QTNF7 C1orf115 C1orf21 C1orf210 C2 C2CD4A C3orf70 C4BPB C7 C8orf33 CA1 CA12 CA2 CA4 CA7 CA9 CACNA1D CACNB2 CAD CADM1 CADM2 CADPS CALCOCO2 CALU CAP2 CAPN13 CAPN2 CAPN5 CAPZA2 CASD1 CASP1 CASP5 CASP7 CASQ2 CAV1 CAVIN2 CBFB CBX2 CBX3 CBX4 CBX7 CCBE1 CCDC34 CCDC47 CCDC50 CCDC68 CCDC69 CCL11 CCL19 CCL21 CCL28 CCL5 CCL8 CCN4 CCNA2 CCNB1 CCNB2 CCND1 CCNE1 CCNE2 CCNF CCNYL1 CCT6A CD177 CD27 CD3D CD44 CD46 CD48 CD69 CD9 CDA CDC14A CDC20 CDC25A CDC25B CDC25C CDC27 CDC42EP3 CDC42SE2 CDC45 CDC6 CDCA3 CDCA5 CDCA7 CDH11 CDH19 CDH3 CDHR2 CDHR5 CDK1 CDK4 CDKL2 CDKN1A CDKN2A CDKN2B CDKN3 CEACAM1 CEACAM6 CEACAM7 CEL CELF2 CELSR1 CEMIP CENPA CENPF CENPL CENPN CENPP CENPU CEP164 CEP55 CEP70 CEP72 CEP85L CES2 CFAP263 CFAP97 CFB CFD CFH CFI CFL2 CFLAR CGREF1 CGRRF1 CHCHD7 CHD7 CHEK1 CHGA CHGB CHI3L1 CHL1 CHMP1B CHODL CHP2 CHPF CHRDL1 CHRNA1 CHRNA3 CHST5 CHTF18 CIBAR1 CIPC CIRBP CITED2 CKAP2 CKB CKMT2 CKS2 CLCA1 CLCA4 CLDN1 CLDN2 CLDN23 CLDN7 CLDN8 CLDND1 CLEC10A CLIC5 CLIC6 CLIP4 CLPB CLU CMBL CMSS1 CMTM7 CMTM8 CNN1 CNN2 CNPY3 CNR1 CNRIP1 CNST CNTN1 CNTN3 CNTN4 COL10A1 COL11A1 COL1A1 COL1A2 COL21A1 COL4A5 COL4A6 COL5A1 COL5A2 COL7A1 COL8A1 COMP COMT COXFA4L3 CPA3 CPEB1 CPEB3 CPEB4 CPED1 CPM CPNE1 CPNE7 CPNE8 CPT2 CPXM1 CR2 CRACD CRADD CRK CROT CSE1L CSF2RB CSNK2A2 CSRP1 CST1 CTHRC1 CTNNBIP1 CTPS2 CTSH CTSV CWH43 CXCL1 CXCL11 CXCL12 CXCL13 CXCL2 CXCL3 CXCL8 CXXC5 CYCS CYP2C18 CYP2S1 CYRIA CYS1 DAAM2 DACH1 DARS1 DBF4 DCAF13 DCLK1 DCUN1D5 DDIAS DDIT4 DDR2 DDX21 DDX60 DEFB1 DENND2A DENND5B DEPDC1B DESI1 DGAT2 DHCR7 DHRS11 DHRS9 DIAPH3 DIO2 DIXDC1 DKC1 DLGAP4 DLGAP5 DLST DMD DMKN DMXL1 DNAAF11 DNAAF9 DNAH2 DNAI4 DNAJB4 DNAJC2 DNASE1L3 DNER DNTTIP1 DOCK10 DORIP1 DPEP1 DPP10 DPP6 DPT DPY19L1 DPYD DSC2 DSCC1 DSN1 DST DTD1 DTL DUOXA2 DUS4L DUSP1 DUSP4 DYNC1LI2 DYRK2 E2F3 E2F5 E2F7 EBF1 ECHDC1 ECI2 ECRG4 ECT2 EDAR EDIL3 EDN3 EDNRA EDNRB EFHC2 EFNA3 EFNA4 EFNA5 EGFL6 EGLN3 EHHADH EID1 EIF3B EIF4E3 EIF4EBP1 ELAVL4 ELOVL5 EMCN EML1 EMP1 ENC1 ENDOD1 ENPP2 ENTPD3 ENTPD5 ENTPD8 EPB41L1 EPB41L3 EPB41L4A EPB41L4B EPHA1 EPHA3 EPHA4 EPHA7 EPHB3 EPHX2 EPHX4 EPM2A EPOP ERCC6L EREG ERLN ERO1A ERO1B ERP27 ESM1 ETFA ETFDH ETHE1 ETNK1 ETV4 ETV5 EVA1A EXOSC4 EYA2 EZH2 F2RL1 FABP2 FABP6 FADS1 FAM107A FAM107B FAM111A FAM111B FAM114A1 FAM13C FAM149A FAM171B FAM177B FAM43A FAM89A FAM8A1 FANCD2 FANCI FAP FAS FBLIM1 FBLN1 FBXL17 FBXO32 FBXO5 FCER1A FCGBP FCGR1A FCGR3A FECH FEN1 FERMT1 FERMT2 FEZ1 FFAR4 FGF13 FGF2 FGF7 FGFBP2 FGFR2 FGGY FGL2 FHL1 FIGNL1 FILIP1 FKBP10 FKBP1B FKBP5 FLNC FLVCR2 FMN2 FMO5 FNBP1 FOS FOSB FOSL2 FOXF1 FOXF2 FOXN3 FOXP1 FOXP2 FOXQ1 FRAS1 FRMD3 FRYL FRZB FUCA1 FUT1 FXYD1 FXYD5 G0S2 GAB1 GABRE GALNT12 GALNT6 GALNT7 GAP43 GART GAS7 GBA3 GCG GCNT2 GCNT3 GDF15 GDPD2 GDPD3 GDPD5 GFRA1 GFRA2 GGCT GGH GGT6 GGTA1 GHR GIMAP7 GIMAP8 GINM1 GINS1 GINS2 GINS4 GLA GLDN GLIPR2 GLTP GMPS GNA11 GNAI1 GNAQ GNB1 GNE GNG12 GNG2 GNG4 GNL3 GOLT1A GPA33 GPAT3 GPC6 GPD1L GPM6A GPM6B GPR143 GPR155 GPR183 GPSM2 GPT GPT2 GPX2 GRAMD1A GRAMD2B GRB7 GREM2 GRHL1 GRM8 GRP GSN GSTA1 GSTM3 GTF2IRD1 GTF3A GTPBP4 GUCA2A GUCA2B GZMA GZMB H1-2 H2AX H3-3B HACD4 HADHA HADHB HAND2 HAPLN1 HAUS6 HAUS7 HBB HCFC2 HDAC9 HDHD2 HEATR1 HECW2 HELLS HEPACAM2 HEXIM1 HEYL HGD HHLA2 HIGD1A HILPDA HJURP HKDC1 HLA-DRB5 HLF HM13 HMGA1 HMGB3 HMGN5 HMMR HNMT HOMER1 HOXB8 HOXD1 HOXD13 HPGD HPGDS HPSE HRCT1 HS2ST1 HS6ST2 HSD11B2 HSD17B11 HSD17B2 HSPA2 HSPA8 HSPB8 HSPD1 HSPH1 HTR1D HTRA3 IBSP IDH3A IER5L IFI30 IFITM1 IFITM3 IFNGR1 IGFBP6 IGH IL11RA IL16 IL1R2 IL1RAP IL20RA IL6R IL6ST IMPA2 IMPDH1 INHBA INHBB INPP5A INPP5D INSIG1 INSL5 INTS13 INTS6 IQGAP2 IQGAP3 IRAG2 IRAK1 IRF4 ISM1 ISX ITGA2 ITGA8 ITGBL1 ITIH5 ITLN1 ITM2A ITM2C ITPR1 JADE3 JAM2 JAZF1 JCHAIN JPH1 KANK2 KAT2B KBTBD11 KCNAB1 KCNE3 KCNIP4 KCNMA1 KCNMB1 KCNN3 KCNN4 KCTD9 KIAA1143 KIAA1549 KIF11 KIF14 KIF16B KIF18A KIF20A KIF21B KIF23 KIF26B KIF2C KIF4A KIF5C KIFAP3 KIT KITLG KL KLF3 KLF4 KLF6 KLF9 KLHDC1 KLHL7 KLK10 KLK6 KLK8 KLRB1 KNL1 KNOP1 KRT17 KRT18 KRT20 KRT23 KRT24 KRT6B KRT80 L1CAM LAMA1 LAMC1 LAMC2 LAMP2 LAPTM4B LARGE1 LARGE2 LDB3 LDHD LDLRAD3 LEF1 LGALS2 LGI1 LGR4 LGR5 LGR6 LIF LIFR LIPG LMCD1 LMNB2 LMO3 LMOD1 LONRF2 LOXL2 LPAR1 LPCAT2 LPGAT1 LPP LRATD2 LRCH2 LRP11 LRP4 LRP8 LRRC15 LRRC19 LRRC31 LRRC34 LRRC36 LRRC66 LRRC8E LTBP2 LTBP4 LXN LY6E LY6G6D LYAR LYN LYPD8 LYVE1 LZTS3 MACC1 MAD2L1 MAGI2 MAL MALL MAMDC2 MAN1A1 MAOA MAP2 MAP2K6 MAP3K20 MAP4 MAP7D2 MAPK10 MARVELD3 MASP1 MATN2 MB MBNL1 MCCC2 MCM10 MCM2 MCM4 MCM7 MCM8 MCOLN2 ME2 MEF2C MEGF6 MEIS1 MELK MEOX1 MEP1A MEP1B MEST MET METTL26 MEX3A MFAP2 MFAP4 MFAP5 MGLL MIER1 MIER3 MIF MKI67 MLLT11 MLXIPL MME MMP1 MMP11 MMP12 MMP14 MMP28 MMP3 MMP7 MMP9 MMRN1 MND1 MOB3B MOGAT2 MORC2 MORC4 MORN5 MPC1 MPDU1 MPEG1 MPPE1 MPZ MRE11 MRGBP MRGPRF MROH6 MRPS17 MS4A1 MS4A12 MS4A8 MSL3B MSLN MSR1 MSRB3 MSX2 MT1E MT1F MT1G MT1H MT1M MT1X MT2A MTAP MTFR1L MTFR2 MTHFD1L MTHFD2 MTIF3 MTM1 MTUS1 MUC12 MUC2 MUC4 MUC5B MUSTN1 MXD1 MXI1 MXRA5 MYBL2 MYC MYEOV MYH11 MYL9 MYLK MYO1A MYO1C MYOC MYOCD MYOM3 MYOT MYZAP MZB1 MZT1 NAAA NANP NAP1L1 NAP1L2 NAP1L3 NAP1L5 NAPEPLD NAT1 NAT2 NBEA NBEAL2 NBPF1 NCAM1 NCAPD2 NCAPD3 NCAPG NCAPG2 NCAPH NCBP2 NCOA1 NCOA4 NCOA7 NDE1 NDN NDRG2 NDUFS1 NDUFV3 NEBL NECTIN3 NECTIN4 NEDD4L NEDD9 NEFL NEGR1 NEK2 NEK6 NELFCD NEO1 NEXMIF NEXN NFASC NFE2L3 NFIA NFIB NHERF4 NIBAN1 NICOL1 NIFK NIT1 NKD1 NKD2 NKRF NKX2-3 NLE1 NLGN4X NMB NMU NOB1 NOLC1 NONO NOP14 NOP16 NOP2 NOP56 NOP58 NOVA1 NOX4 NPM1 NPM3 NPSR1 NPTN NPTX1 NPY NPY1R NQO1 NR1H4 NR3C1 NR3C2 NR5A2 NRXN1 NRXN3 NSG1 NSG2 NT5DC2 NTN4 NTRK2 NUDCD1 NUDT12 NUDT22 NUDT6 NUF2 NUFIP1 NUP62CL NUSAP1 NXPE1 NXPE2 NXPE4 NXT1 OGN OLFM1 OLFML2B OLR1 OPN3 ORC6 OSBPL1A OSBPL3 OTOP2 OXCT1 P2RX4 P2RY14 P3H1 P3H2 P4HA1 PABIR2 PABPC1L PACC1 PACSIN2 PADI2 PAFAH1B3 PAFAH2 PAG1 PAICS PALD1 PALS1 PANK3 PAPSS2 PAQR4 PAQR5 PAQR8 PARM1 PARPBP PATJ PATZ1 PBLD PBX1 PBX4 PCCA PCDH20 PCDH7 PCDH9 PCID2 PCK1 PCLAF PCM1 PCSK2 PCSK9 PDCD2L PDCD4 PDCD5 PDE2A PDE4D PDE5A PDE6A PDE7B PDE9A PDGFD PDGFRA PDK4 PDLIM3 PDRG1 PDX1 PDZK1IP1 PDZRN3 PDZRN4 PEG3 PELI2 PENK PER1 PER3 PEX11A PFDN4 PGAP4 PGCKA1 PGM1 PGM5 PGR PHF19 PHF20L1 PHGR1 PHLDA1 PHLPP2 PHOX2B PI15 PID1 PIGR PIK3R1 PIMREG PINK1 PIP5K1B PIRT PITPNM3 PITX2 PJA2 PKIB PLA2G10 PLA2G2A PLA2G4A PLAAT2 PLAAT3 PLAAT4 PLAC8 PLAU PLCB4 PLCD1 PLCE1 PLCL2 PLEK2 PLEKHA8 PLEKHB2 PLEKHG4 PLEKHS1 PLN PLP1 PLPBP PLPP1 PLPP3 PLSCR4 PLTP PLXNA1 PMAIP1 PMEPA1 PMP22 PNKD PNLIPRP2 PNMA1 PNO1 PNPT1 POLB POLD2 POLR1B POLR1C POLR1F POLR1G POP1 POPDC1 POU2AF1 POU5F1 PPARGC1A PPAT PPFIBP1 PPIL1 PPM1A PPM1H PPP1CB PPP1R12A PPP1R12B PPP1R13L PPP1R14A PPP1R14B PPP1R16B PPP1R36 PPP1R3C PPP1R9A PPP2R3A PPP3CB PRADC1 PRC1 PRDX6 PRIMA1 PRKACB PRKAR2B PRKCA PRKCB PRKDC PRNP PROCR PROM2 PROSER1 PROX1 PRPF4 PRPH PRRC2C PRRX1 PRUNE2 PSAT1 PSMG4 PSPH PTBP3 PTCHD1 PTGDS PTGER4 PTGR1 PTGR3 PTGS1 PTK7 PTN PTP4A1 PTP4A3 PTPN21 PTPRC PTPRH PTPRR PTPRZ1 PUM3 PUS1 PUS7 PXMP2 PYCR1 PYY RAB26 RAB27A RAB9B RAD18 RAD51AP1 RAD54B RAE1 RAI14 RAI2 RANGAP1 RAP1A RAPGEFL1 RARRES1 RARRES2 RASSF6 RAVER2 RBFOX3 RBIS RBM24 RBM47 RBMS3 RBPMS RBPMS2 RCAN1 RCAN2 RCSD1 RECK REEP5 REEP6 RELL1 REP15 RERGL RET RETNLB RETREG1 RETSAT RFC3 RGMA RGS1 RGS13 RGS16 RHBDL2 RHOF RHOU RHPN1 RILP RIMS3 RIOK3 RIPK2 RMDN2 RMI2 RNASE4 RNASEH2A RNASEL RNF114 RNF125 RNF150 RNF152 RNF183 RNF24 RNF43 RPL22L1 RPL35A RPL37A RPP40 RPS14 RPS6KA5 RRM2 RRP1 RRP12 RRS1 RSPO2 RTN1 RTN4 RUBCNL RUNDC3B RUVBL1 RYR3 S100A11 S100A2 S100A9 S100B S100P SACK1H SALL4 SAMD9 SAPCD2 SARAF SATB1 SCARA5 SCD SCG2 SCGB2A1 SCGN SCIN SCN3A SCN9A SCNN1B SCNN1G SCP2 SCUBE2 SCYL2 SDHA SDHB SDHD SEC23A SECISBP2L SECTM1 SELENBP1 SELENOP SEMA3D SEMA6A SEMA6D SEPTIN6 SERPINB5 SERPINE1 SERPINE2 SERTAD4 SETBP1 SFRP1 SFRP4 SFTA2 SFXN3 SGCB SGCE SGK1 SGK2 SGO2 SGPP1 SH3BGR SH3BGRL SH3PXD2B SH3RF2 SH3TC2 SHCBP1 SHISA2 SHISA3 SHMT2 SHROOM4 SI SIAE SIGMAR1 SIM2 SINHCAF SIPA1L2 SKA1 SKA3 SKIL SLAMF7 SLC11A2 SLC12A2 SLC12A8 SLC13A2 SLC16A14 SLC16A4 SLC16A9 SLC17A4 SLC17A5 SLC1A1 SLC1A5 SLC1A7 SLC22A23 SLC22A3 SLC22A5 SLC23A1 SLC25A20 SLC25A23 SLC25A34 SLC25A4 SLC26A2 SLC26A3 SLC28A2 SLC2A1 SLC2A13 SLC35A1 SLC35A3 SLC35D1 SLC35D3 SLC35E4 SLC35G1 SLC36A1 SLC38A5 SLC39A10 SLC39A4 SLC3A1 SLC3A2 SLC41A2 SLC44A4 SLC46A3 SLC4A10 SLC4A4 SLC51A SLC51B SLC5A6 SLC60A1 SLC6A20 SLC6A6 SLC7A1 SLC7A11 SLC7A5 SLC7A6 SLC7A7 SLC9A2 SLC9A9 SLCO1B3 SLCO2A1 SLCO4A1 SLITRK3 SLITRK6 SLMAP SMAD4 SMC4 SMCHD1 SMIM14 SMIM5 SMPD3 SMPDL3A SMPX SMTN SMYD2 SNAP25 SNCA SNRPB SNRPF SNTB1 SNX24 SNX5 SOCS2 SOCS6 SORBS2 SORCS1 SORD SOSTDC1 SOX4 SOX6 SOX9 SP5 SP6 SPAG5 SPARC SPARCL1 SPART SPC25 SPDEF SPINK2 SPINK4 SPINK5 SPMIP4 SPNS2 SPON1 SPON2 SPP1 SPPL2A SPRY4 SPTSSA SQLE SQOR SRI SRPX SRPX2 SRSF5 SSBP2 SSPN SST SSTR1 ST3GAL4 ST6GALNAC6 STARD13 STC1 STC2 STIL STMN2 STOM STOX2 STRA6 STX12 STYK1 SUCLG2 SULF1 SULT1B1 SULT2B1 SVIL SYNC SYNCRIP SYNE1 SYNM SYNPO2 SYT1 SYT7 SYTL2 SYTL4 TACR2 TACSTD2 TAF1A TAF1D TAGLN3 TBC1D1 TBC1D9 TBL2 TCEA3 TCEAL2 TCEAL3 TCEAL6 TCEAL7 TCF21 TCF3 TCF7 TCFL5 TCIM TCTN1 TDP1 TDP2 TEAD4 TEF TENT5A TENT5B TENT5C TESC TEX10 TEX11 TGFBI TGFBR3 TGIF1 TGIF2 TGS1 THBS1 THBS2 THRB THY1 TIAM1 TIGD1 TIMELESS TIMM21 TIMP1 TJP2 TK1 TLCD1 TLCD4 TLR2 TLR3 TM4SF1 TMBIM1 TMBIM4 TMCC3 TMEM100 TMEM132A TMEM158 TMEM171 TMEM220 TMEM236 TMEM35A TMEM37 TMEM41A TMEM47 TMEM50B TMEM54 TMEM59 TMEM63A TMEM72 TMEM74B TMEM97 TMEM9B TMIGD1 TMOD1 TMOD2 TMPRSS2 TMT1A TMTC1 TNFRSF12A TNFRSF17 TNFSF10 TNFSF4 TNFSF9 TNS4 TOMM34 TOP1MT TOP2A TOX TP53INP2 TP53RK TPM1 TPM4 TPX2 TRAF5 TRAK2 TRAPPC8 TREM1 TREM2 TRHDE TRIB3 TRIM24 TRIM29 TRIM36 TRIM59 TRIP13 TRMT6 TROAP TRPM2 TRPM6 TRPV3 TSC22D1 TSC22D3 TSHZ1 TSPAN1 TSPAN3 TSPAN5 TSPAN7 TST TTC28 TTI1 TTK TTPAL TUBAL3 TUBB2A TUBB3 TUSC3 TWIST1 TXNIP U2SURP UBE2C UBE2G1 UBE2S UBE2T UCHL1 UFM1 UGDH UGP2 UGT2A3 UGT2B15 UHRF1 UNC5CL UQCRC1 UQCRFS1 UQCRH USP2 UTP4 VAPA VCAN VEGFA VILL VIP VIPR1 VPS13D VPS26C VPS4B VSIG2 VSIR VSNL1 VSTM2A VWA5A WDR12 WDR43 WDR7 WDR74 WDR75 WDR77 WDR90 WFDC1 WLS WNT11 WNT2 WNT5B WT1 XDH XK XKR4 XKRX XPO5 XPOT YDJC YTHDF1 ZBTB16 ZBTB7C ZC3H12C ZC3HAV1L ZDHHC2 ZDHHC9 ZEB2 ZFAND6 ZFTA ZG16 ZMYND19 ZMYND8 ZNF185 ZNF263 ZNF367 ZNF415 ZNF469 ZNF503 ZNF575 ZNF611 ZNF655 ZSCAN18 ZSWIM7 ZWINT ZZEF1

Column: 12672_2025_3614_MOESM3_ESM.xlsx-Sheet1-Gene_Symbol; 12672_2025_3614_MOESM3_ESM.xlsx-Sheet3-Gene_Symbol
Genes (751): ABCC1 ABCC2 ABCE1 ABHD2 ACSL6 ADAM12 ADAMTS4 ADGRG1 ADRM1 AGT AHCY AJUBA ALDH4A1 ANAPC1 ANGPT2 ANKH ANKRD10 ANKRD22 ANLN ANOS1 ANXA3 AOAH APOBEC1 APOC1 APOC2 AQP9 AREG ARFGAP1 ARG2 ARGLU1 ARHGEF39 ARID3A ARMC10 ASAP1 ASB9 ASCL2 ASPM ASXL1 ATAD2 ATIC ATP11A ATP6V1C2 ATP6V1F AUNIP AURKA AVL9 AXIN2 AZGP1 BAIAP2L1 BAMBI BBC3 BCL2L1 BGN BIRC5 BLM BMAL2 BMP4 BMP7 BMP8A BNIP5 BOP1 BORA BRIX1 BUB1 BUB1B BYSL C2 C2CD4A C4BPB C8orf33 CA9 CACNA1D CAD CADPS CALU CBFB CBX2 CBX3 CBX4 CCDC34 CCN4 CCNA2 CCNB1 CCNB2 CCND1 CCNE1 CCNE2 CCNF CCT6A CD44 CD46 CDC20 CDC25A CDC25B CDC25C CDC27 CDC45 CDC6 CDCA3 CDCA5 CDCA7 CDH11 CDH3 CDK1 CDK4 CDKN2A CDKN3 CEACAM6 CEL CELSR1 CEMIP CENPA CENPF CENPL CENPN CENPP CENPU CEP164 CEP55 CEP72 CFAP263 CFAP97 CFB CFI CGREF1 CHCHD7 CHD7 CHEK1 CHI3L1 CHPF CHTF18 CIBAR1 CKAP2 CKMT2 CKS2 CLDN1 CLDN2 CLPB CMSS1 CMTM7 CMTM8 CNN2 CNPY3 COL10A1 COL11A1 COL1A1 COL1A2 COL5A1 COL5A2 COL7A1 COL8A1 COMP COMT CPNE1 CPNE7 CPXM1 CSE1L CSNK2A2 CST1 CTHRC1 CTNNBIP1 CTPS2 CTSH CTSV CXCL1 CXCL11 CXCL2 CXCL3 CXCL8 CXXC5 CYP2S1 DACH1 DARS1 DBF4 DCAF13 DCUN1D5 DDIAS DDIT4 DDX21 DEPDC1B DESI1 DGAT2 DHCR7 DIAPH3 DIO2 DKC1 DLGAP4 DLGAP5 DMKN DNAAF11 DNAH2 DNAJC2 DNTTIP1 DPEP1 DPY19L1 DSCC1 DSN1 DTD1 DTL DUOXA2 DUS4L DUSP4 E2F3 E2F5 E2F7 ECT2 EDAR EDNRA EFNA3 EFNA4 EGFL6 EIF3B EIF4EBP1 ELOVL5 ENC1 EPB41L1 EPHA1 EPHB3 EPHX4 EPOP ERCC6L EREG ERO1A ERP27 ESM1 ETV4 ETV5 EVA1A EXOSC4 EZH2 FABP6 FADS1 FAM111A FAM111B FAM89A FANCD2 FANCI FAP FBXO5 FCGR1A FCGR3A FEN1 FERMT1 FGGY FIGNL1 FKBP10 FOXQ1 FUT1 FXYD5 G0S2 GABRE GALNT6 GART GDF15 GDPD5 GGCT GGH GINS1 GINS2 GINS4 GLA GMPS GNG4 GNL3 GOLT1A GPR143 GPSM2 GPT2 GPX2 GRAMD1A GRB7 GRHL1 GRM8 GRP GTF2IRD1 GTF3A GTPBP4 GZMB H2AX HAUS6 HAUS7 HEATR1 HECW2 HELLS HEYL HILPDA HJURP HKDC1 HM13 HMGA1 HMGB3 HMMR HNMT HOMER1 HOXB8 HS2ST1 HS6ST2 HSPA8 HSPD1 HSPH1 HTR1D HTRA3 IBSP IER5L IFI30 IFITM1 IFITM3 IL1RAP IL20RA IMPDH1 INHBA INHBB INPP5D INSIG1 INTS13 INTS6 IQGAP3 IRAK1 ISM1 ITGA2 ITGBL1 JADE3 JPH1 KCNE3 KCNN4 KIAA1143 KIAA1549 KIF11 KIF14 KIF18A KIF20A KIF21B KIF23 KIF26B KIF2C KIF4A KLHL7 KLK10 KLK6 KLK8 KNL1 KNOP1 KRT17 KRT18 KRT23 KRT6B KRT80 LAMC1 LAMC2 LAMP2 LAPTM4B LARGE2 LDLRAD3 LEF1 LGR5 LGR6 LIF LIPG LMCD1 LMNB2 LOXL2 LPCAT2 LPGAT1 LRATD2 LRP11 LRP4 LRP8 LRRC15 LRRC34 LRRC36 LRRC8E LTBP2 LY6E LY6G6D LYAR LYN LZTS3 MACC1 MAD2L1 MAP3K20 MAP7D2 MCCC2 MCM10 MCM2 MCM4 MCM7 MCM8 MEGF6 MELK MEST MET METTL26 MEX3A MFAP2 MIF MKI67 MLXIPL MME MMP1 MMP11 MMP12 MMP14 MMP3 MMP7 MMP9 MND1 MORC2 MORC4 MRE11 MRGBP MROH6 MRPS17 MSL3B MSLN MSR1 MSX2 MTAP MTFR2 MTHFD1L MTHFD2 MTIF3 MXRA5 MYBL2 MYC MYEOV MYOM3 MZT1 NANP NAP1L1 NBEAL2 NCAPD2 NCAPD3 NCAPG NCAPG2 NCAPH NCBP2 NCOA7 NDE1 NEBL NECTIN4 NEK2 NEK6 NELFCD NFE2L3 NICOL1 NIFK NKD1 NKD2 NKRF NLE1 NMB NMU NOB1 NOLC1 NONO NOP14 NOP16 NOP2 NOP56 NOP58 NOX4 NPM1 NPM3 NPSR1 NQO1 NT5DC2 NUDCD1 NUF2 NUFIP1 NUP62CL NUSAP1 NXT1 OLFML2B OLR1 ORC6 OSBPL3 P3H1 P4HA1 PABIR2 PABPC1L PACC1 PAFAH1B3 PAICS PALD1 PAQR4 PARPBP PATJ PATZ1 PBX4 PCID2 PCLAF PCSK9 PDCD2L PDCD5 PDRG1 PDX1 PDZK1IP1 PFDN4 PHF19 PHF20L1 PHLDA1 PIMREG PITX2 PLAAT3 PLAU PLCB4 PLEK2 PLEKHA8 PLEKHG4 PLEKHS1 PLTP PLXNA1 PMAIP1 PMEPA1 PNO1 PNPT1 POLB POLD2 POLR1B POLR1C POLR1F POLR1G POP1 POU5F1 PPAT PPFIBP1 PPIL1 PPM1H PPP1R13L PPP1R14B PRC1 PRKDC PROCR PROSER1 PROX1 PRPF4 PRRC2C PRRX1 PSAT1 PSMG4 PSPH PTBP3 PTK7 PTP4A3 PUM3 PUS1 PUS7 PYCR1 RAD18 RAD51AP1 RAD54B RAE1 RAI14 RANGAP1 RBIS REEP6 RFC3 RGS16 RHPN1 RIPK2 RMI2 RNASEH2A RNF114 RNF183 RNF24 RNF43 RPL22L1 RPL35A RPL37A RPP40 RPS14 RRM2 RRP1 RRP12 RRS1 RUBCNL RUVBL1 S100A11 S100A2 S100A9 S100P SACK1H SALL4 SAPCD2 SCD SERPINB5 SERPINE1 SERPINE2 SFRP4 SFTA2 SFXN3 SGO2 SH3PXD2B SH3TC2 SHCBP1 SHISA2 SHMT2 SHROOM4 SIGMAR1 SIM2 SINHCAF SKA1 SKA3 SKIL SLC11A2 SLC12A2 SLC12A8 SLC16A4 SLC1A5 SLC1A7 SLC22A3 SLC2A1 SLC35D3 SLC35E4 SLC38A5 SLC39A10 SLC39A4 SLC3A2 SLC5A6 SLC6A20 SLC6A6 SLC7A1 SLC7A11 SLC7A5 SLC7A6 SLC7A7 SLCO1B3 SLCO4A1 SMC4 SMYD2 SNRPB SNRPF SNTB1 SNX5 SORD SOX4 SOX9 SP5 SP6 SPAG5 SPARC SPC25 SPNS2 SPON2 SPP1 SPRY4 SQLE SRPX2 STC1 STC2 STIL STRA6 SULF1 SULT2B1 SYNCRIP SYT7 TACSTD2 TAF1A TAF1D TBL2 TCF3 TCF7 TCFL5 TCTN1 TDP1 TEAD4 TESC TEX10 TGFBI TGIF1 TGIF2 TGS1 THBS2 THY1 TIGD1 TIMELESS TIMP1 TJP2 TK1 TLCD1 TLR2 TM4SF1 TMEM132A TMEM158 TMEM41A TMEM63A TMEM74B TMEM97 TNFRSF12A TNFSF4 TNFSF9 TNS4 TOMM34 TOP1MT TOP2A TP53RK TPM4 TPX2 TRAF5 TREM1 TREM2 TRIB3 TRIM24 TRIM29 TRIM59 TRIP13 TRMT6 TROAP TRPM2 TSPAN5 TTI1 TTK TTPAL TUBB3 TWIST1 U2SURP UBE2C UBE2S UBE2T UFM1 UHRF1 UNC5CL UTP4 VCAN VEGFA VSNL1 WDR12 WDR43 WDR74 WDR75 WDR77 WDR90 WNT11 WNT2 WT1 XKRX XPO5 XPOT YDJC YTHDF1 ZC3HAV1L ZDHHC9 ZFTA ZMYND19 ZMYND8 ZNF185 ZNF263 ZNF367 ZNF469 ZNF503 ZWINT

Column: 12672_2025_3614_MOESM3_ESM.xlsx-Sheet2-Gene_Symbol; 12672_2025_3614_MOESM3_ESM.xlsx-Sheet4-Gene_Symbol
Genes (1048): ABCA5 ABCA8 ABCA9 ABCD3 ABCG2 ABHD3 ABHD5 ABI3BP ACAA2 ACACB ACADM ACADS ACADSB ACAT1 ACO2 ACOX1 ACTB ACTG2 ACVRL1 ADAM28 ADAMDEC1 ADAMTS1 ADAMTSL1 ADAMTSL3 ADCY9 ADGRB3 ADGRG7 ADGRL2 ADGRL3 ADH1B ADH1C ADH5 ADH6 ADRB1 ADTRP AFF3 AGL AGTR1 AHCYL2 AHNAK AHRR AKAP19 AKAP5 AKIRIN1 AKR1B10 AKR1B15 AKR1C2 ALDH1A1 ALDH6A1 ALKAL2 AMN AMPD1 ANGPTL1 ANK2 ANK3 ANKRD12 ANKRD35 ANO5 ANO7 ANPEP ANTXR2 AOC1 AOC3 AP1S2 AP5M1 APOBR APPBP2 APPL2 AQP8 ARHGAP15 ARHGAP28 ARHGAP44 ARHGEF26 ARHGEF37 ARHGEF9 ARL14 ARLN ARMCX1 ARRDC4 ASAP3 ASB2 ASB5 ASRGL1 ATOSA ATP1A2 ATP23 ATP2A3 ATP2B1 ATP5F1A ATP6V0D1 ATP6V1G2 ATP8A1 ATP8B1 B3GNT6 B3GNT7 BANK1 BCAR3 BCAS1 BCHE BCL2 BCL2L15 BDH1 BEND5 BEST2 BEST4 BEX1 BEX2 BEX4 BHLHE41 BLTP3B BMP2 BMP3 BMP5 BTC BTNL3 BTNL8 C11orf86 C12orf57 C1QTNF7 C1orf115 C1orf21 C1orf210 C3orf70 C7 CA1 CA12 CA2 CA4 CA7 CACNB2 CADM1 CADM2 CALCOCO2 CAP2 CAPN13 CAPN2 CAPN5 CAPZA2 CASD1 CASP1 CASP5 CASP7 CASQ2 CAV1 CAVIN2 CBX7 CCBE1 CCDC47 CCDC50 CCDC68 CCDC69 CCL11 CCL19 CCL21 CCL28 CCL5 CCL8 CCNYL1 CD177 CD27 CD3D CD48 CD69 CD9 CDA CDC14A CDC42EP3 CDC42SE2 CDH19 CDHR2 CDHR5 CDKL2 CDKN1A CDKN2B CEACAM1 CEACAM7 CELF2 CEP70 CEP85L CES2 CFD CFH CFL2 CFLAR CGRRF1 CHGA CHGB CHL1 CHMP1B CHODL CHP2 CHRDL1 CHRNA1 CHRNA3 CHST5 CIPC CIRBP CITED2 CKB CLCA1 CLCA4 CLDN23 CLDN7 CLDN8 CLDND1 CLEC10A CLIC5 CLIC6 CLIP4 CLU CMBL CNN1 CNR1 CNRIP1 CNST CNTN1 CNTN3 CNTN4 COL21A1 COL4A5 COL4A6 COXFA4L3 CPA3 CPEB1 CPEB3 CPEB4 CPED1 CPM CPNE8 CPT2 CR2 CRACD CRADD CRK CROT CSF2RB CSRP1 CWH43 CXCL12 CXCL13 CYCS CYP2C18 CYRIA CYS1 DAAM2 DCLK1 DDR2 DDX60 DEFB1 DENND2A DENND5B DHRS11 DHRS9 DIXDC1 DLST DMD DMXL1 DNAAF9 DNAI4 DNAJB4 DNASE1L3 DNER DOCK10 DORIP1 DPP10 DPP6 DPT DPYD DSC2 DST DUSP1 DYNC1LI2 DYRK2 EBF1 ECHDC1 ECI2 ECRG4 EDIL3 EDN3 EDNRB EFHC2 EFNA5 EGLN3 EHHADH EID1 EIF4E3 ELAVL4 EMCN EML1 EMP1 ENDOD1 ENPP2 ENTPD3 ENTPD5 ENTPD8 EPB41L3 EPB41L4A EPB41L4B EPHA3 EPHA4 EPHA7 EPHX2 EPM2A ERLN ERO1B ETFA ETFDH ETHE1 ETNK1 EYA2 F2RL1 FABP2 FAM107A FAM107B FAM114A1 FAM13C FAM149A FAM171B FAM177B FAM43A FAM8A1 FAS FBLIM1 FBLN1 FBXL17 FBXO32 FCER1A FCGBP FECH FERMT2 FEZ1 FFAR4 FGF13 FGF2 FGF7 FGFBP2 FGFR2 FGL2 FHL1 FILIP1 FKBP1B FKBP5 FLNC FLVCR2 FMN2 FMO5 FNBP1 FOS FOSB FOSL2 FOXF1 FOXF2 FOXN3 FOXP1 FOXP2 FRAS1 FRMD3 FRYL FRZB FUCA1 FXYD1 GAB1 GALNT12 GALNT7 GAP43 GAS7 GBA3 GCG GCNT2 GCNT3 GDPD2 GDPD3 GFRA1 GFRA2 GGT6 GGTA1 GHR GIMAP7 GIMAP8 GINM1 GLDN GLIPR2 GLTP GNA11 GNAI1 GNAQ GNB1 GNE GNG12 GNG2 GPA33 GPAT3 GPC6 GPD1L GPM6A GPM6B GPR155 GPR183 GPT GRAMD2B GREM2 GSN GSTA1 GSTM3 GUCA2A GUCA2B GZMA H1-2 H3-3B HACD4 HADHA HADHB HAND2 HAPLN1 HBB HCFC2 HDAC9 HDHD2 HEPACAM2 HEXIM1 HGD HHLA2 HIGD1A HLA-DRB5 HLF HMGN5 HOXD1 HOXD13 HPGD HPGDS HPSE HRCT1 HSD11B2 HSD17B11 HSD17B2 HSPA2 HSPB8 IDH3A IFNGR1 IGFBP6 IGH IL11RA IL16 IL1R2 IL6R IL6ST IMPA2 INPP5A INSL5 IQGAP2 IRAG2 IRF4 ISX ITGA8 ITIH5 ITLN1 ITM2A ITM2C ITPR1 JAM2 JAZF1 JCHAIN KANK2 KAT2B KBTBD11 KCNAB1 KCNIP4 KCNMA1 KCNMB1 KCNN3 KCTD9 KIF16B KIF5C KIFAP3 KIT KITLG KL KLF3 KLF4 KLF6 KLF9 KLHDC1 KLRB1 KRT20 KRT24 L1CAM LAMA1 LARGE1 LDB3 LDHD LGALS2 LGI1 LGR4 LIFR LMO3 LMOD1 LONRF2 LPAR1 LPP LRCH2 LRRC19 LRRC31 LRRC66 LTBP4 LXN LYPD8 LYVE1 MAGI2 MAL MALL MAMDC2 MAN1A1 MAOA MAP2 MAP2K6 MAP4 MAPK10 MARVELD3 MASP1 MATN2 MB MBNL1 MCOLN2 ME2 MEF2C MEIS1 MEOX1 MEP1A MEP1B MFAP4 MFAP5 MGLL MIER1 MIER3 MLLT11 MMP28 MMRN1 MOB3B MOGAT2 MORN5 MPC1 MPDU1 MPEG1 MPPE1 MPZ MRGPRF MS4A1 MS4A12 MS4A8 MSRB3 MT1E MT1F MT1G MT1H MT1M MT1X MT2A MTFR1L MTM1 MTUS1 MUC12 MUC2 MUC4 MUC5B MUSTN1 MXD1 MXI1 MYH11 MYL9 MYLK MYO1A MYO1C MYOC MYOCD MYOT MYZAP MZB1 NAAA NAP1L2 NAP1L3 NAP1L5 NAPEPLD NAT1 NAT2 NBEA NBPF1 NCAM1 NCOA1 NCOA4 NDN NDRG2 NDUFS1 NDUFV3 NECTIN3 NEDD4L NEDD9 NEFL NEGR1 NEO1 NEXMIF NEXN NFASC NFIA NFIB NHERF4 NIBAN1 NIT1 NKX2-3 NLGN4X NOVA1 NPTN NPTX1 NPY NPY1R NR1H4 NR3C1 NR3C2 NR5A2 NRXN1 NRXN3 NSG1 NSG2 NTN4 NTRK2 NUDT12 NUDT22 NUDT6 NXPE1 NXPE2 NXPE4 OGN OLFM1 OPN3 OSBPL1A OTOP2 OXCT1 P2RX4 P2RY14 P3H2 PACSIN2 PADI2 PAFAH2 PAG1 PALS1 PANK3 PAPSS2 PAQR5 PAQR8 PARM1 PBLD PBX1 PCCA PCDH20 PCDH7 PCDH9 PCK1 PCM1 PCSK2 PDCD4 PDE2A PDE4D PDE5A PDE6A PDE7B PDE9A PDGFD PDGFRA PDK4 PDLIM3 PDZRN3 PDZRN4 PEG3 PELI2 PENK PER1 PER3 PEX11A PGAP4 PGCKA1 PGM1 PGM5 PGR PHGR1 PHLPP2 PHOX2B PI15 PID1 PIGR PIK3R1 PINK1 PIP5K1B PIRT PITPNM3 PJA2 PKIB PLA2G10 PLA2G2A PLA2G4A PLAAT2 PLAAT4 PLAC8 PLCD1 PLCE1 PLCL2 PLEKHB2 PLN PLP1 PLPBP PLPP1 PLPP3 PLSCR4 PMP22 PNKD PNLIPRP2 PNMA1 POPDC1 POU2AF1 PPARGC1A PPM1A PPP1CB PPP1R12A PPP1R12B PPP1R14A PPP1R16B PPP1R36 PPP1R3C PPP1R9A PPP2R3A PPP3CB PRADC1 PRDX6 PRIMA1 PRKACB PRKAR2B PRKCA PRKCB PRNP PROM2 PRPH PRUNE2 PTCHD1 PTGDS PTGER4 PTGR1 PTGR3 PTGS1 PTN PTP4A1 PTPN21 PTPRC PTPRH PTPRR PTPRZ1 PXMP2 PYY RAB26 RAB27A RAB9B RAI2 RAP1A RAPGEFL1 RARRES1 RARRES2 RASSF6 RAVER2 RBFOX3 RBM24 RBM47 RBMS3 RBPMS RBPMS2 RCAN1 RCAN2 RCSD1 RECK REEP5 RELL1 REP15 RERGL RET RETNLB RETREG1 RETSAT RGMA RGS1 RGS13 RHBDL2 RHOF RHOU RILP RIMS3 RIOK3 RMDN2 RNASE4 RNASEL RNF125 RNF150 RNF152 RPS6KA5 RSPO2 RTN1 RTN4 RUNDC3B RYR3 S100B SAMD9 SARAF SATB1 SCARA5 SCG2 SCGB2A1 SCGN SCIN SCN3A SCN9A SCNN1B SCNN1G SCP2 SCUBE2 SCYL2 SDHA SDHB SDHD SEC23A SECISBP2L SECTM1 SELENBP1 SELENOP SEMA3D SEMA6A SEMA6D SEPTIN6 SERTAD4 SETBP1 SFRP1 SGCB SGCE SGK1 SGK2 SGPP1 SH3BGR SH3BGRL SH3RF2 SHISA3 SI SIAE SIPA1L2 SLAMF7 SLC13A2 SLC16A14 SLC16A9 SLC17A4 SLC17A5 SLC1A1 SLC22A23 SLC22A5 SLC23A1 SLC25A20 SLC25A23 SLC25A34 SLC25A4 SLC26A2 SLC26A3 SLC28A2 SLC2A13 SLC35A1 SLC35A3 SLC35D1 SLC35G1 SLC36A1 SLC3A1 SLC41A2 SLC44A4 SLC46A3 SLC4A10 SLC4A4 SLC51A SLC51B SLC60A1 SLC9A2 SLC9A9 SLCO2A1 SLITRK3 SLITRK6 SLMAP SMAD4 SMCHD1 SMIM14 SMIM5 SMPD3 SMPDL3A SMPX SMTN SNAP25 SNCA SNX24 SOCS2 SOCS6 SORBS2 SORCS1 SOSTDC1 SOX6 SPARCL1 SPART SPDEF SPINK2 SPINK4 SPINK5 SPMIP4 SPON1 SPPL2A SPTSSA SQOR SRI SRPX SRSF5 SSBP2 SSPN SST SSTR1 ST3GAL4 ST6GALNAC6 STARD13 STMN2 STOM STOX2 STX12 STYK1 SUCLG2 SULT1B1 SVIL SYNC SYNE1 SYNM SYNPO2 SYT1 SYTL2 SYTL4 TACR2 TAGLN3 TBC1D1 TBC1D9 TCEA3 TCEAL2 TCEAL3 TCEAL6 TCEAL7 TCF21 TCIM TDP2 TEF TENT5A TENT5B TENT5C TEX11 TGFBR3 THBS1 THRB TIAM1 TIMM21 TLCD4 TLR3 TMBIM1 TMBIM4 TMCC3 TMEM100 TMEM171 TMEM220 TMEM236 TMEM35A TMEM37 TMEM47 TMEM50B TMEM54 TMEM59 TMEM72 TMEM9B TMIGD1 TMOD1 TMOD2 TMPRSS2 TMT1A TMTC1 TNFRSF17 TNFSF10 TOX TP53INP2 TPM1 TRAK2 TRAPPC8 TRHDE TRIM36 TRPM6 TRPV3 TSC22D1 TSC22D3 TSHZ1 TSPAN1 TSPAN3 TSPAN7 TST TTC28 TUBAL3 TUBB2A TUSC3 TXNIP UBE2G1 UCHL1 UGDH UGP2 UGT2A3 UGT2B15 UQCRC1 UQCRFS1 UQCRH USP2 VAPA VILL VIP VIPR1 VPS13D VPS26C VPS4B VSIG2 VSIR VSTM2A VWA5A WDR7 WFDC1 WLS WNT5B XDH XK XKR4 ZBTB16 ZBTB7C ZC3H12C ZDHHC2 ZEB2 ZFAND6 ZG16 ZNF415 ZNF575 ZNF611 ZNF655 ZSCAN18 ZSWIM7 ZZEF1

Column: 12672_2025_3614_MOESM4_ESM.docx-1-Genes
Genes (18): ANGPT2 COL18A1 COL5A2 CXCL12 EFNA3 EPHA7 FGFR2 MMP1 MMP12 MMP14 MMP3 MMP7 MMP9 SPP1 STC1 TGFBR3 TIMP1 VCAN

Column: 12672_2025_3614_MOESM4_ESM.docx-2-Gene_symbol
Genes (10): CXCL12 MMP1 MMP12 MMP14 MMP3 MMP7 MMP9 SPP1 TIMP1 VCAN

Column: 12672_2025_3614_MOESM5_ESM.xlsx-Sheet1-193_common_upregulated_genes_in_GSE44076_GSE41258_and_GSE81558
Genes (193): ADAM12 AHCY ANGPT2 APOC1 ARID3A ASCL2 ASPM ATP11A AURKA AZGP1 BGN BMAL2 BMP4 BUB1 C2 CAD CCND1 CDC20 CDC25A CDC25B CDH11 CDH3 CDK1 CEL CELSR1 CENPF CENPN CEP55 CFB CGREF1 CHI3L1 CKAP2 CKS2 CLDN1 COL10A1 COL11A1 COL1A1 COL1A2 COL5A1 COL5A2 COL7A1 COMP CSE1L CST1 CXCL1 CXCL11 CXCL2 CXCL3 DACH1 DIO2 DPEP1 DUSP4 E2F5 ECT2 EDNRA EFNA3 EGFL6 ENC1 ERCC6L EREG ESM1 ETV4 EXOSC4 FABP6 FANCI FAP FERMT1 FKBP10 FXYD5 GALNT6 GDF15 GDPD5 GINS1 GPSM2 GPX2 GRM8 GRP GTF2IRD1 GTF3A GZMB HAUS6 HOMER1 HSPH1 IMPDH1 INHBA ITGBL1 KCNN4 KIF14 KIF20A KIF23 KIF4A KLK10 KRT23 LEF1 LGR5 LIF LOXL2 LRP8 LY6E MAP3K20 MCM4 MET MFAP2 MIF MKI67 MME MMP1 MMP11 MMP12 MMP14 MMP3 MMP7 MMP9 MSX2 MYC NCAPG NEBL NEK2 NFE2L3 NMU NOX4 NPM1 NUFIP1 PAFAH1B3 PDZK1IP1 PHLDA1 PITX2 PLAU PLXNA1 PMAIP1 PMEPA1 PPM1H PSPH PTK7 PTP4A3 PUS7 RAD54B RAE1 RFC3 RNF43 RRM2 S100A11 S100A2 S100P SCD SERPINB5 SERPINE1 SFRP4 SHMT2 SIM2 SINHCAF SLC12A2 SLC22A3 SLC2A1 SLC6A6 SLC7A11 SLC7A5 SLCO1B3 SLCO4A1 SORD SOX4 SOX9 SPARC SPP1 SQLE SRPX2 STC1 STC2 SULF1 TACSTD2 TEAD4 TESC TGFBI THBS2 THY1 TIMP1 TMEM132A TMEM158 TMEM63A TMEM97 TNFRSF12A TNS4 TOP2A TPX2 TRIB3 TRIM29 TRIP13 TWIST1 UBE2C UBE2S VCAN VEGFA VSNL1

Column: 12672_2025_3614_MOESM5_ESM.xlsx-Sheet2-333_common_downregulated_in_GSE44076_GSE41258_and_GSE81558
Genes (331): ABCA8 ABCG2 ABHD3 ACACB ACTG2 ADAMDEC1 ADAMTS1 ADAMTSL3 ADH1B ADH1C AHCYL2 AKR1B10 ALDH1A1 ANK2 ANK3 ANPEP AOC3 APPL2 AQP8 ARHGEF9 ARL14 ARMCX1 ATP1A2 ATP2A3 ATP8A1 BCAS1 BCHE BCL2 BEST2 BEX4 BMP2 BTNL3 C1orf115 C7 CA1 CA12 CA2 CA4 CA7 CACNB2 CAP2 CASD1 CAV1 CAVIN2 CBX7 CCDC68 CCDC69 CCL19 CCL21 CCL5 CCL8 CD177 CD69 CDH19 CDHR5 CEACAM1 CEACAM7 CES2 CFD CFH CHGA CHL1 CHP2 CHRDL1 CITED2 CKB CLCA1 CLCA4 CLDN8 CLIC5 CLU CNN1 CNR1 COL4A5 CPA3 CPM CR2 CSRP1 CWH43 CXCL12 CYRIA DCLK1 DDX60 DENND2A DHRS11 DHRS9 DMD DNASE1L3 DPT DPYD DSC2 DST DUSP1 EDN3 EDNRB EML1 EMP1 ENDOD1 ENTPD5 EPB41L3 EPHA3 EPHA7 EPHX2 ETFDH ETHE1 FABP2 FAM107A FAS FBLN1 FCGBP FGFR2 FGL2 FHL1 FLNC FMO5 FNBP1 FOXF1 FOXF2 FUCA1 FXYD1 GALNT12 GAP43 GBA3 GCG GCNT3 GDPD3 GHR GLTP GNA11 GNAI1 GNE GPA33 GPD1L GPM6A GPM6B GRAMD2B GREM2 GSN GUCA2A HAPLN1 HBB HGD HHLA2 HIGD1A HLF HPGD HSD11B2 HSD17B2 HSPA2 HSPB8 IGFBP6 IL11RA IL1R2 IL6R IL6ST INSL5 IQGAP2 ITIH5 ITM2A ITM2C ITPR1 KAT2B KBTBD11 KCNMA1 KCNMB1 KCNN3 KIT KL KLF4 KLF9 KRT20 KRT24 LGALS2 LGI1 LMOD1 LPAR1 LPP LRRC19 LYVE1 MALL MAOA MEF2C MEIS1 MEP1A MFAP4 MFAP5 MMP28 MMRN1 MS4A12 MT1E MT1F MT1G MT1H MT1M MT1X MT2A MUC2 MUC4 MUC5B MYH11 MYL9 MYLK MYO1A MYOT NAP1L2 NAT2 NBEA NDN NEDD4L NFASC NIBAN1 NLGN4X NPY1R NR3C1 NR3C2 NR5A2 NTRK2 OGN OSBPL1A P2RY14 PADI2 PAPSS2 PBLD PBX1 PCK1 PDE2A PDE4D PDE9A PDGFRA PDK4 PDLIM3 PDZRN4 PEG3 PER3 PGCKA1 PGM1 PID1 PIGR PJA2 PLA2G2A PLAC8 PLCE1 PLCL2 PLN PLP1 PNLIPRP2 POU2AF1 PPARGC1A PPP1R12B PRKACB PRKAR2B PRKCB PTGER4 PTGS1 PTN PTP4A1 PTPRH PXMP2 PYY RAB27A RARRES1 RCAN2 RERGL RGS13 RPS6KA5 RTN1 RUNDC3B S100B SCNN1B SECTM1 SELENBP1 SELENOP SEMA6A SETBP1 SFRP1 SGCE SGK1 SI SLC17A4 SLC26A2 SLC26A3 SLC28A2 SLC44A4 SLC4A4 SMPD3 SMPDL3A SORBS2 SOSTDC1 SPARCL1 SPART SPON1 SQOR SRI SRPX SSBP2 SSPN SST STMN2 STYK1 SYNE1 SYNM TCEAL2 TCF21 TDP2 TENT5A TGFBR3 TLR3 TMEM100 TMEM47 TMPRSS2 TMT1A TNFRSF17 TOX TPM1 TRHDE TRIM36 TSC22D3 TSPAN1 TSPAN7 TTC28 TUBAL3 UGDH UGP2 UGT2A3 UGT2B15 VIP ZBTB16 ZEB2 ZG16 ZSCAN18 ZZEF1
